Gene lists read by software from the paper's tables and supplementary files (Rummagene). Names were converted to human gene symbols, whatever the organism studied; row order is not kept.

Genes (8): DCD, LACRT, LCN2, LYZ, S100A7, S100A8, S100A9, TSLP
Column: ijms-22-04233.nxml--Protein
Caption: LL-37 and TFVPGCQPGEFTLGNIK peptide from LCN2 were only detected in the inflamed skin sample (**Table 2**)  List of the identified AMPs in the SC of healthy and inflamed skin samples. AMPs in healthy and inflamed skin were identified by PRM-based mass spectrometry analysis. The examined protein, the characteristic unique peptide along with their presence or absence in the examined sample is listed. ‘+’ sign indicates the presence, while ‘−’ sign indicates the absence of proteins. The proteins are labelled by their gene nameS100A9LL-37LCN2S100A8DCDLACRTLYZS100A7hBD1hBD2hBD3hBD4TSLP

Paper: PMC8073585
